Paper: PMC10762672 (part 4 of 4)
Source: Rummagene, which extracts columns of genes from supplementary tables. Genes are given as human symbols even where the study used another organism, and not in the table's order.

Column: pwad027_suppl_supplementary_table_s2.xlsx-antibody-Table_S2_Antibodies_used_in_this_study
Caption: cells were collected as hVECs for future experiments. The antibody information was listed in **Table S2**  Click here for additional data file
Genes (13): NANOG, PTPRC, NT5E, ANKZF1, CDH5, SPN, THY1, CD34, TAGLN, FOXA2, SOX2, PECAM1, SMN1
